Gene lists read by software from the paper's tables and supplementary files (Rummagene). Names were converted to human gene symbols, whatever the organism studied; row order is not kept.

Genes (191): ABCA4 ABCC9 ACADS ACP4 ACTB ACTC1 ACTL6B ACTL9 ACVR1 ADAMTS10 ADAMTS13 ADCY5 AIPL1 AKT2 ALAS2 ALX4 ARAF ARID2 ASXL1 ATP1A2 BCL2L12 CA4 CACNA1A CACNA1C CACNA1E CAMK2A CARD11 CASR CD79B CDH1 CDH11 CDK4 CELSR3 CHAT CHD3 CHD8 CHRNA1 CLCN4 CNGA3 CNOT9 COL4A3 CRB1 CREBBP CRNKL1 CTCF CYFIP2 CYP4F22 DBT DCC DICER1 DNAH7 DNAI1 DNMT3A DPF2 DSCAM DSP EFEMP2 EFTUD2 ELOC F10 F2 F9 FAS FBN2 FGFR1 FLNB FLT3 FMO3 FOXL2 FUS GABRA1 GABRA2 GABRB3 GABRG2 GATA3 GFI1B GJA3 GNA11 GNAS GNRHR GRIA2 GRIN2A GUSB H3-3A HCN1 HESX1 HNF4A IDH2 IFT122 IGF1R INTS1 INTS11 KAT8 KCNA3 KCNH2 KCNH5 KDM3B KIT KMT2D KNSTRN LDLR LRP2 LZTR1 MAP2K2 MAPK1 MECOM MED12 MERTK MET MMUT MORC2 MSN MYCN MYH8 MYO15A MYO16 MYO5B MYO7A NALCN NF1 NLRP3 NLRP7 NOTCH2 NPHS1 NR2F1 ORC1 PAX3 PCCA PIK3R2 PKLR PLCB4 PLCE1 PLXNB2 PMM2 PNLIP POR PPP6C PRF1 PRUNE1 PSPH PTPN11 PXDN RAF1 RAG2 RAP1B RET RHEB RIT1 RNF213 RP1 RPGRIP1 RRAS2 RUNX1 RXRA RYR1 RYR2 SARS1 SCN1A SCN5A SCN9A SEC24D SGK2 SLC5A5 SMAD3 SMC1A SMOC1 SOD1 SRSF2 STAT3 STK11 SYT1 TACR3 TBX5 TGFBR2 TNNT2 TP63 TRIM71 TRPS1 TRRAP U2AF1 U2AF2 USH2A VARS2 VCP VWF WAS WHR1 XPO1 ZBTB7A ZEB2 ZFC3H1
Column: supplementary_table_bbaf694.xlsx-Table_S7-Ensembl_geneid

Genes (7): EEFSEC MYH9 SMU1 STIM1 STRN4 TBC1D22B UBR4
Column: supplementary_table_bbaf694.xlsx-Table_S9-Hugo_Symbol

Paper: PMC12784965 (part 3 of 3)
